Paper: PMC9117214
Gene lists read by software from the paper's tables and supplementary files (Rummagene). Names were converted to human gene symbols, whatever the organism studied; row order is not kept.

Column: 41598_2022_Article_12443.nxml--Name_of_the_gene
Caption: the nine candidate genes demonstrated consistent trends with RNA seq data (Fig. 3, Table **2**)  Comparison between RNA sequencing findings and qPCRGroup BqPCRFKBP5FSTMMP1PDPNPTK2BRGCCSERPINB2VEGFCZBTB16
Genes (9): VEGFC, PTK2B, SERPINB2, ZBTB16, FKBP5, RGCC, MMP1, FST, PDPN
